Paper: PMC9852630
Source: Rummagene, which extracts columns of genes from supplementary tables. Genes are given as human symbols even where the study used another organism, and not in the table's order.

Column: fsurg-09-1050242.nxml--Gene_sets
Caption: by degree methods through plug-in cytoHubba. The top 20 ranked genes are listed in **Table 3**  the top 20 ranked hub genesdegree13PTENHIF1AAPPCREB1GRB2PPP2CACDK2FOXO3BECN1ACTL6ASOD1KDM1ASUMO2GNG13UBE2NCEBPBRPS6KB1IL17ALAMP1
Genes (19): FOXO1 MAPK14 PRF1 GJA1 FAIM2 DLGAP3 CRK TFRC PSMA3 SPI1 EEF1A2 SYK YWHAB USP9X TGFB1 ITGB2 USP14 ATP2B2 GRIN1

Column: fsurg-09-1050242.nxml--Target_genes_of_downregulated_miRNAs
Genes (19): BECN1 PTEN IL17A CDK2 CEBPB ACTL6A PPP2CA UBE2N HIF1A APP RPS6KB1 SOD1 GRB2 GNG13 CREB1 LAMP1 FOXO3 SUMO2 KDM1A
